Paper: PMC6802489
Gene lists read by software from the paper's tables and supplementary files (Rummagene). Names were converted to human gene symbols, whatever the organism studied; row order is not kept.

Column: Table_2.xlsx-Sheet1-Gene_Name
Caption: 111 proteins were identified as the targets of the herbs in the W-LHIT ( **Table S2**)  The interactions between the targets and related diseases  Click here for additional data file
Genes (111): MMP9, VEGFA, ICAM1, HTR2C, SLC6A3, CCL2, IL2, CDK1, PARP1, OPRM1, PPARG, IL6, HIF1A, IL4, CD40LG, SERPINE1, SLC6A4, SIRT1, ESR2, CYP1B1, SLC6A2, NOS2, OLR1, VCAM1, NCF1, ADRA2A, HK2, THBD, CHUK, OPRD1, ADRA2C, MGAM, XDH, IRF1, ACHE, MMP1, NR3C1, CXCL8, AHR, F7, NQO1, CASP9, FASN, ADRA1D, E2F2, CASP3, NFE2L2, IFNG, ADRA1A, EGFR, IL10, NKX3-1, ERBB2, MPO, SOD1, CALM3, PON1, NOS3, HSPA5, CLDN4, PLAU, INSR, SLC2A4, PTGS1, SPP1, PGR, ADRB2, IL1B, F2, PRKCB, CCNB1, PTGS2, SULT1E1, HTR2A, MIF, RAF1, HMOX1, ADRA2B, MYC, PLAT, MMP2, IGFBP3, F3, PPARD, F10, ADRB1, GSK3B, DPP4, IGF2, DRD2, ALOX5, CASP8, RUNX2, PPARA, TGFB1, ODC1, CRP, TNF, CAV1, ESR1, CTSD, TOP2B, DRD3, NR3C2, AR, MAPK14, ADRA1B, JUN, DRD1, SELE, E2F1
